Paper: PMC7004536
Source: Rummagene, which extracts columns of genes from supplementary tables. Genes are given as human symbols even where the study used another organism, and not in the table's order.

Column: CAS-111-667-s005.xlsx-Sheet1-Unnamed_2
Caption: S6 and the expression levels of metabolism‐related transcripts were analyzed (Figure 6 and Table **S7**)  Click here for additional data file
Genes (10): TALDO1, MTM1, UGT1A6, AKR1C2, ABHD4, AKR1C1, AKR1C3, AKR1B10, GLS, PTGR1
